Paper: PMC9147330
Source: Rummagene, which extracts columns of genes from supplementary tables. Genes are given as human symbols even where the study used another organism, and not in the table's order.

Column: peerj-10-13427-s010.xlsx-Sheet1-Unnamed_1
Caption: for both selected clusters were associated with ribosomal proteins (Fig. 7C; Tables S8 and **S9**)  Hub gene annotation of cluster 2  Click here for additional data file
Genes (8): RPL11, RPL15, RPL17, RPL24, RPL31, RPL6, RPS13, RPS9
